Source: Rummagene, which extracts columns of genes from supplementary tables. Genes are given as human symbols even where the study used another organism, and not in the table's order.

Genes (16): CDH2, EGFR, EPCAM, FN1, KRT14, KRT17, KRT18, KRT19, KRT20, KRT5, KRT6A, KRT8, MUC1, PTPRC, TWIST1, VIM
Column: bjc2012137x3.doc-0-Gene_Name
Caption: Click here for additional data file

Paper: PMC3364118
